Gene lists read by software from the paper's tables and supplementary files (Rummagene). Names were converted to human gene symbols, whatever the organism studied; row order is not kept.

Genes (14): AKT1, E2F3, FKBP1A, IARS1, MAPKAP1, MLST8, PDK1, PTEN, RICTOR, RORC, RPS6, RPS6KB1, TSC1, TSC2
Column: Table_2.XLSX-Table_S2C-Protein_name
Caption: also no intron in the homology of TORs in P. sojae and P. parasitica (**Supplementary Table 2A**)  (A) Intron in TORs of various species. (B) Putative homologous components of the TOR signaling pathway in P. infestans in detail. (C) Putative homologous components of the TOR signaling pathway in P. infestans (Concise edition)  Click here for additional data file

Paper: PMC8086431
